Paper: PMC11860333
Source: Rummagene, which extracts columns of genes from supplementary tables. Genes are given as human symbols even where the study used another organism, and not in the table's order.

Column: vetsci-12-00086.nxml-Table_2-Human_Gene_ID; vetsci-12-00086.nxml-Table_2-Human_Gene_Abbreviation
Genes (8): HBA1, HBA2, HBB, HBD, HBG1, HBG2, HBM, HBZ
